Source: Rummagene, which extracts columns of genes from supplementary tables. Genes are given as human symbols even where the study used another organism, and not in the table's order.

Genes (10): CYP19A1, GAPDH, GPER1, HSD17B1, HSD17B12, HSD17B7, LIPE, PPARG, STS, SULT1E1
Column: biomedicines-12-01042.nxml-Table_2-Name

Paper: PMC11117526
